Paper: PMC12465437
Gene lists read by software from the paper's tables and supplementary files (Rummagene). Names were converted to human gene symbols, whatever the organism studied; row order is not kept.

Column: 12864_2025_11982_MOESM2_ESM.xlsx-Hs_intragenic_miRs_miRBase-hostgene_Name
Genes (994): AATF ABCA6 ABCC10 ABCF1 ABHD16A ABHD3 ABLIM2 ABR ACADVL ACAP3 ACBD6 ACMSD ACSS3 ADAMTS5 ADAMTSL1 ADAMTSL4 ADCY6 ADCY7 ADGRA3 ADGRB2 AEBP1 AEN AFTPH AGFG1 AGPAT1 AGPAT5 AIP AK1 AKAP13 AKT2 ALDH2 ALDH4A1 AMBRA1 AMH AMOT AMOTL2 ANAPC1 ANK1 ANK2 ANKH ANKRD28 ANKRD30B ANKRD30BL ANKRD54 ANP32A ANTXR1 AOPEP AP1S1 AP2A1 AP3S2 AP5Z1 APBB3 APOLD1 ARB2A ARF1 ARFGAP1 ARHGAP10 ARHGAP44 ARHGAP6 ARHGEF11 ARHGEF2 ARID1B ARID4B ARIH1 ARL10 ARL15 ARL2 ARMC9 ARNT2 ARPP21 ARRB1 ARSG ASB2 ASH1L ASTN1 ATAD2 ATF2 ATF5 ATG2A ATG4D ATOH8 ATP10A ATP11C ATP2B2 ATP5MK ATP6V0A1 ATXN10 B2M B3GNT2 B4GALT1 B9D1 BAALC BABAM2 BAHCC1 BBC3 BCAR3 BCAS1 BCL3 BCL7C BCL9L BECN1 BID BIRC6 BIRC7 BOP1 BRD10 BTNL9 BUD31 C3orf52 C3orf62 C4orf50 CACHD1 CACNG8 CADM2 CALCR CALR CAMK1D CAMSAP3 CAMTA2 CAPN15 CASC3 CAST CBX5 CCDC186 CCDC40 CCDC88B CCDC92B CCNF CCNYL1 CD22 CDC16 CDC20B CDC37 CDC73 CDH13 CDH23 CELSR3 CEMIP CENPP CEP170B CERS6 CFAP43 CFAP44 CFAP45 CFAP73 CHAF1A CHCHD3 CHD2 CHLSN CHM CHPF2 CHRDL2 CHRM2 CHST11 CHURC1-FNTB CIT CKAP5 CKS1B CKS2 CLCN5 CLDN11 CLMB CLU CLUH CLYBL CMIP CMSS1 CNNM4 CNTNAP2 COG6 COL17A1 COL18A1 COL27A1 COL3A1 COL4A2 COL5A2 COL7A1 COLQ COMMD10 COMT COP1 COPG1 COPZ1 COPZ2 CORIN COXFA4L3 CPE CPNE4 CPPED1 CPSF1 CPSF6 CREB3 CRTAC1 CRYL1 CSK CSMD3 CTBP2 CTDSP1 CTDSP2 CTDSPL CTIF CTNNA2 CTNNA3 CTPS2 CUL2 CUL4A CUX2 CYP19A1 CYRIB DALRD3 DAPK3 DBNL DCAF6 DCC DDIT3 DDR1 DDX5 DDX52 DENND1A DENND4A DGAT1 DGCR8 DGKZ DHRS3 DHX30 DICER1 DIS3L2 DKC1 DLG1 DLGAP1 DMD DMXL1 DNM1 DNM2 DNMT3A DOCK10 DOCK2 DOCK3 DOCK5 DPCD DPH6 DPY19L1 DRD2 DSCAM DTL DTWD2 DVL1 DYM DYRK1B EBF3 EBNA1BP2 ECHS1 EDA EED EEF1G EGFL6 EGFL7 EHD1 EHHADH EIF3C EIF3CL EIF4G3 EIF4H ELMO1 ELMO3 ELOVL1 ELOVL5 EML2 ENDOV ENO1 EPCAM EPHB2 ERBB2 ERC2 ERCC1 ERGIC1 ERI1 ESPN ESRP2 ETS1 EVL EXOC4 EXOC7 EYA2 EZH1 F13A1 F8A1 F8A2 F8A3 FADS1 FADS3 FAM120B FAM163A FAM184A FAM50A FAM78B FAM89A FARP1 FARP2 FASTKD2 FAXDC2 FBRSL1 FBXL18 FBXL20 FBXL7 FBXW7 FGF13 FGF14 FGGY FHIT FILIP1 FKBP5 FMO3 FOCAD FOXF2 FOXP1 FOXP2 FOXP4 FSHR FSTL1 FSTL4 FUBP3 FUT8 FXYD3 FZD3 FZD8 GAB1 GABRA3 GABRE GALK2 GALNT1 GALNT10 GALNT17 GAN GATAD2A GCH1 GCN1 GDF15 GDF5 GET1-SH3BGR GFI1B GIPR GLP1R GLYCTK GNAI2 GNAI3 GNAO1 GNG7 GOLGA8A GOLGA8B GPC1 GPC5 GPHN GPR108 GPR39 GPR75-ASB3 GPRC5A GRAMD1B GREB1 GRID1 GRK5 GRM8 GSE1 GSK3B GTF2F1 GTF2IRD1 GTF3C5 GULP1 HAUS4 HBS1L HDAC4 HDAC9 HEATR6 HECTD4 HECW1 HGS HLA-B HMGA1 HNF4A HNRNPA3 HNRNPK HOOK2 HOXB3 HOXC5 HOXD1 HPS1 HPSE2 HS3ST3A1 HS3ST4 HS6ST3 HSD17B12 HSF2BP HSP90B1 HSPA12A HTR2C HUWE1 IARS2 IGF1R IGF2 IGF2BP2 IGSF10 IGSF9B IHH IK IKBKE IL18RAP IL1RAPL1 IMMT INTS11 INTS6 IPO9 IQCJ-SCHIP1 IRAK3 IRF8 ISOC1 ITCH ITGAL JAG1 JAG2 JAK1 JMJD1C KALRN KAT2B KCNH8 KCNIP4 KCNK1 KCNQ5 KCNT2 KCTD1 KDM1A KDM2B KDM5C KHSRP KIAA0930 KIAA1217 KIF18A KIF18B KIFC3 KIRREL3 KLB KLF7 KLHL25 KLHL3 KRIT1 KRT15 KRT8 L2HGDH L3MBTL4 LAMA5 LAMB3 LAPTM5 LARGE1 LARP1 LARP7 LASP1 LCN6 LDLR LDLRAD3 LDLRAD4 LEMD1 LFNG LIMA1 LIN7A LINGO2 LMBRD2 LMNB2 LMTK1 LOC112267908 LOC124901780 LOC124902361 LOC124902807 LOC124903407 LOC124904228 LOC124904951 LOC124905135 LOC128966597 LONRF1 LPCAT1 LPIN1 LPP LRMDA LRP1 LRP1B LRRC26 LRRC37A2 LRRC69 LRWD1 LSP1 LYPD6 LYRM4 LYST MAD1L1 MALL MAML2 MAP1B MAP2K4 MAP7D2 MAPK10 MAPK8IP3 MARCHF6 MARF1 MARS1 MAST1 MCAM MCM7 MCPH1 MCU MEAF6 MED13L MED24 MED25 MEGF11 MEGF6 MEGF8 MEIS2 MEST METAP1 METTL15 MGA MGAT4B MGAT4C MGAT5 MGRN1 MICAL2 MICAL3 MIDEAS MIIP MISP3 MLLT3 MLLT6 MLPH MPP7 MRC1 MRE11 MS4A4E MTMR3 MTUS1 MUC5B MXD4 MYH6 MYH7 MYH7B MYH9 MYLIP MYO1E MYO5B MYO5C MYOM2 MZT2A NAA25 NAA60 NAALADL2 NADSYN1 NANOS3 NAV1 NAV2 NCOR2 NDRG2 NDUFA10 NDUFS8 NEFL NEIL1 NELFA NELFE NEO1 NETO1 NEURL1B NFATC2 NFATC2IP NFE2L2 NFYC NGB NHERF1 NHS NHSL1 NMNAT1 NOL6 NOP56 NOS1AP NOTCH1 NOTCH3 NPR1 NR2F2 NR6A1 NRBP2 NRDC NRXN1 NSMF NSRP1 NTMT2 NTRK3 NUMA1 NUP210L NVL NXF1 OBSL1 ODF2L OPLAH OR9G4 OSBP OSBP2 OSBPL1A OSR1 P4HA2 PABPC1 PACSIN3 PADI3 PANK1 PANK2 PANK3 PATJ PAX5 PC PCDH15 PCED1B PCNX3 PDCD4 PDE2A PDE4D PDHX PDIA5 PDXDC1 PDZD2 PER1 PFDN6 PFKFB3 PFKFB4 PFKM PHC2 PHF2 PHLDB1 PIAS3 PIEZO1 PIEZO2 PIGL PIGT PIM3 PINK1 PINX1 PISD PITPNC1 PITPNM2 PKD1 PLCD3 PLCG1 PLCL2 PLD3 PLEC PLEKHA1 PLEKHJ1 PLEKHM1 PLEKHS1 PLPP1 PLPPR3 PMP22 PNKD POFUT1 POLGARF POLM POLR1C POLR1F POLR2F POLR3F POR POTEB3 POTED POU2F2 PPARGC1B PPFIA1 PPP2CA PPP2R1A PPP3CA PPP6R1 PPP6R2 PRAC2 PRDM16 PRIM2 PRKAG3 PRKCA PRKCB PRKD2 PRKG1 PRMT1 PROC PRRC2A PSME2 PTBP1 PTK2 PTK2B PTMA PTOV1 PTPN3 PTPRJ PTPRN PTPRN2 PURB PVR PYCR2 PYROXD2 QARS1 RAB11FIP4 RAB40B RABL6 RAD21 RADX RALGAPB RALY RANBP2 RANGAP1 RAPGEF2 RAPGEFL1 RASSF3 RBBP8 RBFOX1 RBM47 RBMS1 RBPMS2 REXO1 RGS19 RGS6 RGS7 RIC8A RIPK4 RIPOR3 RNF130 RNF170 RNF216 RNF220 RNF5 RNPEP ROBO1 ROPN1L RPH3A RPL10A RPL17-C18orf32 RPL28 RPL8 RPS19 RPS5 RPS6KA1 RPS6KA2 RPS6KA4 RRM2 RTCA RTL1 RTN1 RTN4R RUBCN RUNX3 RUVBL2 RXRA RYR2 S1PR2 SACK1H SBNO1 SCARA5 SCD5 SCRIB SCUBE2 SDCCAG8 SEC24B SEC61A2 SEMA3B SEMA4G SEMA5A SEMA7A SEPTIN6 SEPTIN9 SERF2 SETBP1 SFRP1 SGCZ SGIP1 SH2B2 SH3TC2 SHANK2 SHMT1 SHOC2 SHROOM3 SIDT1 SIPA1 SIX1 SKA2 SKAP1 SLAIN1 SLC10A7 SLC12A3 SLC12A7 SLC12A8 SLC16A3 SLC25A13 SLC25A15 SLC25A17 SLC25A21 SLC25A48 SLC26A6 SLC35B2 SLC35F3 SLC35F5 SLC36A1 SLC39A1 SLC6A16 SLC7A5 SLC9A8 SLIT2 SLIT3 SMC1A SMYD1 SNAPC5 SNCB SND1 SNX8 SON SORCS2 SOX5 SOX6 SP4 SPACA6 SPAG16 SPATA13 SPINK8 SPTB SPTBN5 SREBF1 SREBF2 SRSF2 SSH1 ST3GAL3 ST6GALNAC5 ST7 ST8SIA4 STARD10 STIM1 STIMATE-MUSTN1 STK3 STMN1 STRBP STRN3 STS STX1A STXBP1 STXBP5L SUPT3H SVIL SYN1 SYNDIG1L SYNE2 SYNGAP1 SYT1 SYT12 SYTL3 SYTL5 SYVN1 TACR1 TAF1D TAF4 TANC1 TANGO2 TAOK1 TARS2 TATDN1 TATDN2 TBC1D17 TBC1D2 TCEANC2 TCF4 TCIRG1 TECR TECTB TEDC2 TENM2 TENM3 TENM4 TESK1 TFEB TG TIGD1 TLE3 TLN1 TLN2 TLR6 TMBIM1 TMCC3 TMEM132C TMEM164 TMEM181 TMEM187 TMEM223 TMEM232 TMEM245 TMEM258 TMEM39B TMEM42 TMEM94 TMF1 TNFRSF13C TNFRSF1B TNIK TNK2 TNKS TNPO1 TNS1 TNS2 TOM1 TOMM40L TONSL TOP2B TP63 TPCN1 TPCN2 TPRA1 TPST2 TRAF2 TRAPPC14 TRIB2 TRIM11 TRIM25 TRIM28 TRIP6 TRMT2A TRPC6 TRPM1 TRPM3 TRPV4 TSPAN31 TTC21A TTC27 TTC28 TTF2 TUFM TUFT1 TYW1 TYW1B UBA7 UBAC2 UCK2 UCKL1 UGCG UGT8 UHRF1 ULK3 UMPS UNC119B UQCC2 UROS USP15 USP20 UTY VAV3 VGLL1 VMA12 VMP1 VPS13B VPS39 VWA5B2 VWA8 WASHC1 WDR1 WDR26 WDR44 WDR46 WDR82 WDR91 WFDC13 WIZ WNT9A WWP2 XKR6 XXYLT1 YPEL2 YY1 ZBTB20 ZC3H12A ZC3HAV1 ZCRB1 ZDHHC14 ZFAT ZFPM1 ZFR ZFTRAF1 ZNF107 ZNF141 ZNF207 ZNF275 ZNF385B ZNF652 ZNF653 ZNF710 ZNF717 ZNF766 ZNRF2 ZRANB2 ZSCAN22 ZYX

Column: 12864_2025_11982_MOESM2_ESM.xlsx-Hs_exonCoding_miRs_miRBase-hostgene_Name
Genes (97): ADAMTSL4 ADGRB2 AEN ANKRD54 AOPEP ARB2A ARIH1 ATF5 B2M CACNG8 CAPN15 CBX5 CCDC186 CCNYL1 CDC37 CEP170B CHPF2 COP1 COXFA4L3 DGCR8 DOCK3 EHD1 FADS1 FAM89A FSTL1 FUT8 FXYD3 FZD8 GAN GNAI3 GPC1 GPRC5A HAUS4 HEATR6 HOXD1 HS3ST3A1 HSP90B1 IGSF9B IRAK3 LOC124901780 LOC124902361 LOC124903407 LOC124904228 LOC124904951 LOC124905135 LYST MARF1 MISP3 MXD4 NDRG2 NPC2 NSRP1 OBSL1 PABPC1 PDCD4 PINK1 PLCD3 PLCL2 PLEKHM1 POFUT1 POR PTMA PURB RAB11FIP4 RBBP8 REXO1 RGS6 RPL28 RPS5 RUBCN RXRA SBNO1 SEMA3B SLC25A15 SLC26A6 SLC35B2 SON SOX6 STIM1 STS TAOK1 TATDN2 TBC1D17 TMCC3 TMEM164 TMEM181 TMEM94 TNFRSF13C TRIM25 UCK2 UCKL1 UNC119B VMP1 ZBTB20 ZC3HAV1 ZFAT ZFTRAF1

Column: 12864_2025_11982_MOESM2_ESM.xlsx-Hs_intronCoding_miRs_miRBase-hostgene_Name
Genes (716): AATF ABCA6 ABCC10 ABCF1 ABHD16A ABLIM2 ABR ACAP3 ACBD6 ACMSD ACSS3 ADAMTSL1 ADCY6 ADCY7 AEBP1 AEN AFTPH AGPAT5 AIP AK1 AKT2 ALDH2 ALDH4A1 AMBRA1 AMOT AMOTL2 ANAPC1 ANK1 ANK2 ANKH ANKRD28 ANKRD30B ANKRD54 ANP32A ANTXR1 AOPEP AP1S1 AP2A1 AP3S2 APBB3 APOLD1 ARF1 ARFGAP1 ARHGAP10 ARHGAP6 ARHGEF11 ARHGEF2 ARID4B ARL10 ARL15 ARL2 ARMC9 ARPP21 ARRB1 ASB2 ASTN1 ATAD2 ATF2 ATG2A ATG4D ATP10A ATP11C ATP2B2 ATP6V0A1 ATXN10 B3GNT2 B9D1 BAALC BABAM2 BBC3 BCAS1 BCL7C BECN1 BID BIRC6 BIRC7 BOP1 C3orf52 C4orf50 CACHD1 CADM2 CALCR CALR CAMK1D CAMSAP3 CAMTA2 CAPN15 CASC3 CAST CCDC40 CCDC92B CCNF CCPG1 CDC16 CDC20B CDC73 CDH13 CDH23 CERS6 CFAP43 CFAP44 CFAP45 CHCHD3 CHD2 CHLSN CHM CHRDL2 CHRM2 CHST11 CHURC1-FNTB CKAP5 CKS1B CKS2 CLCN5 CLDN11 CLMB CLU CLUH CLYBL CMIP CNNM4 COL18A1 COL27A1 COL3A1 COL4A2 COL5A2 COLQ COMMD10 COPG1 COPZ1 COPZ2 CPE CPNE4 CPSF1 CREB3 CRTAC1 CRYL1 CTBP2 CTDSP1 CTDSP2 CTDSPL CTIF CTNNA3 CTPS2 CUL2 CUL4A CUX2 CYLD CYP19A1 CYRIB DALRD3 DAPK3 DBNL DCAF6 DCC DDIT3 DDR1 DDX5 DDX52 DENND1A DENND4A DGKZ DHRS3 DHX30 DICER1 DIS3L2 DLG1 DMD DMXL1 DNM2 DNMT3A DOCK10 DOCK2 DOCK5 DPCD DPH6 DPY19L1 DRD2 DSCAM DTL DVL1 DYM DYRK1B EBF3 EBNA1BP2 ECHS1 ECM2 EDA EED EEF1G EGFL6 EGFL7 EHHADH EIF3C EIF3CL EIF4G3 EIF4H ELMO1 ELOVL1 EML2 ENDOV ENO1 EPCAM EPHB2 ERBB2 ERC2 ERGIC1 ERI1 ESRP2 EVL EXOC4 EXOC7 EYA2 EZH1 F13A1 FADS3 FAM120B FAM163A FAM184A FAM50A FAM78B FARP1 FARP2 FASTKD2 FAT2 FBRSL1 FBXL18 FBXL7 FBXW7 FGF13 FGF14 FHIT FILIP1L FKBP1A FKBP5 FMO3 FOCAD FOXP1 FOXP2 FOXP4 FSTL4 FUBP3 GAB1 GABRA3 GABRE GALNT1 GALNT10 GALNT17 GATAD2A GCH1 GCN1 GDF15 GDF5 GET1-SH3BGR GFI1B GIPR GLP1R GNAI2 GNAO1 GOLGA8A GOLGA8B GPC5 GPR108 GPR39 GPR75-ASB3 GRID1 GRK5 GRM8 GSE1 GSK3B GTF2F1 GTF2IRD1 GTF3C5 GULP1 HBS1L HDAC4 HECW1 HGS HLA-B HMGA1 HNF4A HNRNPK HOXB3 HOXC5 HPS1 HPSE2 HS3ST4 HS6ST3 HSD17B12 HSF2BP HSPA12A HTR2C HUWE1 IGF1R IGF2 IGF2BP2 IGSF10 IHH IKBKE IL18RAP IL1RAPL1 IMMT INTS11 IPO9 IQCJ-SCHIP1 IRF8 ISOC1 ITCH ITGAL JAG1 JAG2 JAK1 JMJD1C KALRN KAT2B KCNIP4 KCNK1 KCNT2 KCTD1 KDM1A KDM5C KIAA0930 KIAA1217 KIF18B KIFC3 KIRREL3 KLB KLF7 KLHL25 KLHL3 KRIT1 L2HGDH L3MBTL4 LAPTM5 LARGE1 LARP1 LASP1 LCN6 LDLR LDLRAD3 LDLRAD4 LEMD1 LFNG LIMA1 LIN7A LINGO2 LMBRD2 LMNB2 LMTK1 LOC128966597 LONRF1 LPCAT1 LPIN1 LPP LRMDA LRP1 LRP1B LRRC26 LRRC37A2 LRRC69 LRWD1 LYRM4 MAD1L1 MALL MAP1B MAP2K4 MAP7D2 MAPK10 MAPK8IP3 MARS1 MAST1 MCAM MCM7 MCU MEAF6 MED13L MED24 MEGF6 MEGF8 MEIS2 MEST METAP1 MGA MGAT4B MGAT4C MGAT5 MGRN1 MICAL2 MICAL3 MIIP MLLT3 MLLT6 MLPH MPP7 MRC1 MRE11 MS4A4E MTMR3 MTUS1 MUC5B MYH6 MYH7 MYH7B MYH9 MYLIP MYO1E MYO5B MYO5C MYOM2 MZT2A NAA25 NAALADL2 NADSYN1 NAV1 NAV2 NCOR2 NDUFS8 NEFL NELFE NEO1 NETO1 NEURL1B NFATC2 NFATC2IP NFE2L2 NFYC NGFR NHS NHSL1 NMNAT1 NOL6 NOS1AP NOTCH1 NOTCH3 NR2F2 NRBP2 NRXN1 NSMF NTMT2 NTRK3 NUMA1 NUP210L NVL NXF1 ODF2L OPLAH OSBP OSBP2 P4HA2 PACSIN3 PADI3 PANK1 PANK2 PANK3 PATJ PAX5 PC PCDH15 PCED1B PCNX3 PDE2A PDE4D PDHX PDIA5 PER1 PFDN6 PFKFB3 PFKFB4 PFKM PHF2 PIAS3 PIEZO1 PIEZO2 PIGL PIGT PIM3 PINX1 PITPNC1 PITPNM2 PKD1 PLCG1 PLD3 PLEC PLEKHA1 PLEKHJ1 PLPP1 PMP22 PNKD POLGARF POLR1C POLR1F POLR2F POLR3F POU2F2 PPARGC1B PPFIA1 PPP2R1A PPP3CA PPP6R1 PPP6R2 PRDM16 PRIM2 PRKCA PRKCB PRKD2 PRKG1 PRMT1 PRRC2A PSME2 PTBP1 PTK2 PTK2B PTOV1 PTPN3 PTPRJ PTPRN PTPRN2 PYCR2 QARS1 RAB40B RABL6 RADX RALGAPB RALY RANGAP1 RAPGEF2 RAPGEFL1 RASSF3 RBFOX1 RBM47 RBMS1 RBPMS2 RGS19 RIC8A RIPK4 RIPOR3 RNF130 RNF216 RNF220 RNF5 RNPEP ROPN1L RPL10A RPL8 RPS19 RPS6KA1 RPS6KA2 RPS6KA4 RTCA RTN1 RTN4R RUNX3 RUVBL2 RYR2 SACK1H SCARA5 SCD5 SCUBE2 SDCCAG8 SEC24B SEMA4G SEMA5A SEMA7A SEPTIN6 SFRP1 SGCZ SGIP1 SH2B2 SH3TC2 SHANK2 SHMT1 SHOC2 SHROOM3 SIDT1 SIPA1 SKA2 SKAP1 SLA SLC12A3 SLC12A7 SLC12A8 SLC16A3 SLC25A13 SLC25A17 SLC25A21 SLC35F3 SLC35F5 SLC39A1 SLC6A16 SLC7A5 SLC9A8 SLIT2 SLIT3 SMC1A SMC4 SNAPC5 SNCB SND1 SNX8 SORCS2 SP4 SPAG16 SPATA13 SPINK8 SPTBN5 SREBF1 SREBF2 SSH1 ST3GAL3 ST6GALNAC5 ST8SIA4 STIMATE-MUSTN1 STK3 STRN3 STXBP5L SUPT3H SVIL SYT1 SYT12 SYVN1 TANC1 TANGO2 TARS2 TATDN1 TBC1D2 TCEANC2 TCIRG1 TECTB TEDC2 TENM2 TENM3 TENM4 TESK1 TFEB TLE3 TLN2 TMEM132C TMEM164 TMEM179B TMEM187 TMEM232 TMEM245 TMEM39B TMF1 TNFAIP6 TNFRSF1B TNIK TNK2 TNKS TNPO1 TNS1 TNS2 TOM1 TONSL TP63 TPCN1 TPCN2 TPRA1 TPST2 TRAF2 TRIB2 TRIM11 TRIM28 TRIP6 TRMT2A TRPC6 TRPM1 TRPM3 TTC21A TTC27 TTF2 TUFT1 UBAC2 UBTF UCKL1 UGCG UGT8 UHRF1 ULK3 UMPS USP20 VGLL1 VMA12 VPS39 VWA5B2 WDR1 WDR26 WDR44 WDR46 WDR82 WDR91 WIPI1 WLS WNT9A WWP2 XKR6 XXYLT1 YPEL2 YY1 ZBTB20 ZC3H12A ZCRB1 ZDHHC14 ZFPM1 ZFR ZNF107 ZNF141 ZNF275 ZNF385B ZNF653 ZNF710 ZNF766 ZNRF2 ZRANB2 ZSCAN22 ZYX

Column: 12864_2025_11982_MOESM4_ESM.xlsx-Hs_intragenic_miRsMirGeneDB-hostgene_Name
Genes (189): ABCA6 ABCF1 ABHD3 ABLIM2 ACADVL AEN AKAP13 ANK1 ANKH ANTXR1 AOPEP ARL10 ARPP21 ARRB1 ASTN1 ATP11C ATP2B2 ATP5MK B9D1 BCAR3 CACNG8 CALCR CDC20B CDC73 CHLSN CHM CHPF2 CHRM2 CLCN5 CLMB CMIP CNNM4 COL27A1 COPZ1 COPZ2 COXFA4L3 CTDSP1 CTDSP2 CTDSPL CTNNA3 CUL2 DALRD3 DDIT3 DGCR8 DICER1 DNM1 DNM2 DNMT3A DPH6 ECHS1 EDA EGFL7 EIF4H ELMO3 EML2 EVL FADS1 FBXL18 FBXL7 FBXW7 FGF13 FMO3 FOCAD GABRA3 GABRE GALNT10 GIPR GLYCTK GNAI3 GPC1 GRID1 GRM8 GULP1 HDAC4 HNRNPK HOXB3 HOXC5 HSD17B12 HSPA12A HTR2C HUWE1 IARS2 IGF2 JAK1 JMJD1C KIAA0930 KLF7 KLHL25 KLHL3 LARP7 LEMD1 LINGO2 LMBRD2 LMTK1 LOC124902807 LOC124903407 LOC124905135 LPP LRRC69 MAP2K4 MCM7 MEAF6 MEGF6 MEST MRC1 MYH6 MYH7 MYH7B MYO1E MYO5C NANOS3 NFATC2 NFYC NHERF1 NHSL1 NOS1AP NR6A1 NSRP1 NVL OSBPL1A PANK1 PANK2 PANK3 PDE2A PDE4D PDHX PLPP1 PLPPR3 PMP22 POLR1F PPARGC1B PRKG1 PTK2 PTPRN PTPRN2 PYROXD2 RNF130 RPS6KA2 RTL1 RTN1 RTN4R SACK1H SDCCAG8 SEC24B SEPTIN6 SGCZ SH3TC2 SKA2 SLC25A17 SLIT2 SLIT3 SORCS2 SPACA6 SPATA13 SPINK8 SREBF1 SREBF2 STRN3 SYT1 TANGO2 TECTB TENM4 TLE3 TLN2 TLR6 TMEM164 TMEM245 TMF1 TOM1 TP63 TRPM1 TRPM3 UCKL1 UGT8 UQCC2 VGLL1 VMP1 VPS13B WDR1 WDR44 WDR82 WFDC13 WWP2 XKR6 ZFAT ZFR ZNF710 ZNRF2 ZRANB2

Column: 12864_2025_11982_MOESM4_ESM.xlsx-Hs_exonCoding_miRs_MirGeneDB-hostgene_Name
Genes (15): AOPEP CACNG8 CHPF2 COXFA4L3 DGCR8 FADS1 GNAI3 GPC1 LOC124903407 LOC124905135 NSRP1 TMEM164 UCKL1 VMP1 ZFAT

Column: 12864_2025_11982_MOESM4_ESM.xlsx-Hs_intronCoding_miRs_MirGeneDB-hostgene_Name
Genes (149): ABCA6 ABCF1 ABLIM2 AEN ANK1 ANKH ANTXR1 AOPEP ARL10 ARPP21 ARRB1 ASTN1 ATP11C ATP2B2 B9D1 CALCR CDC20B CDC73 CHLSN CHM CHRM2 CLCN5 CLMB CMIP CNNM4 COL27A1 COPZ1 COPZ2 CTDSP2 CTDSPL CTNNA3 CUL2 DALRD3 DDIT3 DICER1 DNMT3A DPH6 ECHS1 EDA EGFL7 EIF4H EML2 EVL FBXL18 FBXL7 FBXW7 FGF13 FOCAD GABRA3 GABRE GALNT10 GIPR GRID1 GRM8 GULP1 HDAC4 HNRNPK HOXB3 HSD17B12 HSPA12A HTR2C HUWE1 IGF2 JAK1 JMJD1C KIAA0930 KLF7 KLHL25 KLHL3 LEMD1 LINGO2 LMBRD2 LMTK1 LPP LRRC69 MAP2K4 MCM7 MEAF6 MEGF6 MEST MRC1 MYH6 MYH7 MYH7B MYO1E MYO5C NFATC2 NFYC NHSL1 NOS1AP NVL PANK1 PANK2 PANK3 PDE2A PDE4D PDHX PLPP1 PMP22 POLR1F PPARGC1B PRKG1 PTK2 PTPRN PTPRN2 RNF130 RPS6KA2 RTN1 RTN4R SACK1H SDCCAG8 SEC24B SEPTIN6 SGCZ SH3TC2 SKA2 SLC25A17 SLIT2 SLIT3 SMC4 SORCS2 SPATA13 SPINK8 SREBF1 SREBF2 STRN3 SYT1 TANGO2 TECTB TENM4 TLE3 TLN2 TMEM245 TMF1 TOM1 TP63 TRPM1 TRPM3 UGT8 VGLL1 WDR1 WDR44 WDR82 WWP2 XKR6 ZFR ZNF710 ZNRF2 ZRANB2

Column: 12864_2025_11982_MOESM6_ESM.xlsx-5UTR-Gene_s
Genes (8): ADAMTSL4 FUT8 LYST POR RBBP8 STIM1 STS TAOK1

Column: 12864_2025_11982_MOESM6_ESM.xlsx-3UTR-Gene_s
Genes (8): AOPEP GAN GNAI3 NPC2 OBSL1 SLC25A15 SOX6 ZBTB20

Column: 12864_2025_11982_MOESM8_ESM.xlsx-Sheet1-hostgene_Name
Genes (11): AOPEP CACNG8 CHPF2 COXFA4L3 FADS1 GNAI3 GPC1 NSRP1 TMEM164 VMP1 ZFAT
